Paper: PMC8976475
Gene lists read by software from the paper's tables and supplementary files (Rummagene). Names were converted to human gene symbols, whatever the organism studied; row order is not kept.

Column: peerj-10-13218-s003.docx-0-Gene_Symbol
Caption: map (Fig. 1). In addition, the DEGs list from GSE12768 dataset was displayed in **Table S1**  The statistical metrics for key differentially expressed genes (DEGs)  Click here for additional data file
Genes (460): ABCA10, ABCA6, ABCA9, ABTB3, ACP3, ACSL5, ACTG2, ADAMTS6, ADGRF1, ADH1A, ADH1B, ADH1C, ADIRF, ADRB3, AGR2, AGR3, ALDH3B2, AMHR2, ANGPTL5, ANO1, AOC3, AP1M2, APOA1, AQP1, AQP11, AQP5, ARHGAP22, ARHGAP8, ARMC3, ARX, ASIC2, ASRGL1, ATP2B2, ATP6V1C2, ATP8B3, B4GALNT2, B4GALNT3, BCAS1, BDNF, BMP3, BNC2, BPIFB3, BSPRY, BST2, C1orf210, C2CD4B, C4BPB, C7, C9orf152, CA12, CA8, CALB2, CAMK1G, CAPSL, CASQ2, CCDC178, CCDC3, CCL14, CCL18, CCN5, CD22, CDCA7, CDCP1, CDH1, CDH23, CDH3, CDON, CDYL2, CEACAM1, CFAP107, CFAP52, CFH, CHGB, CHIA, CHIT1, CHL1, CHMP4C, CHRM3, CILP2, CIMIP1, CLDN11, CLDN4, CLDN7, CLEC4M, CNDP2, COBL, COL10A1, COL11A1, COL8A1, COL8A2, COLEC11, CPM, CPXM2, CRHBP, CRISP3, CRLF1, CST1, CSTA, CTNNA2, CTSG, CXADR, CXCL13, CXCL14, CYP11A1, CYP17A1, CYP26A1, CYP2J2, CYP4B1, CYP4F12, DCDC2, DEFB1, DEFB124, DES, DHRS2, DIO2, DIRAS3, DLGAP1, DLK1, DLX5, DLX6, DMBT1, DNAH11, DNAH12, DNAH5, DPYSL3, DUOX1, DUSP26, ECM1, EDAR, EDN3, EFCC1, EHF, ELAPOR1, ENPP3, ENPP4, ENPP6, EPCAM, EPHA1, EPHA4, EPYC, ERBB3, ERICH3, ESPN, ESR1, ESRP1, ESRP2, EXPH5, EYA2, FABP4, FAM81B, FCGR2B, FGFR2, FGL1, FHL2, FHL5, FMO1, FMO2, FOXA2, FOXC1, FOXJ1, FRMPD3, FRZB, FST, FXYD1, FXYD3, FZD7, GABRP, GAL, GALNT12, GALNT4, GAP43, GATA2, GATA4, GATA6, GATM, GCNT1, GCNT3, GDA, GIMAP8, GJA5, GJB1, GJB6, GLT1D1, GLYATL2, GNAZ, GP2, GPC3, GPR160, GRAMD1C, GREM2, GRHL2, GSTA1, GSTA2, GSTA3, GSTM3, GSTM5, HAL, HAP1, HAS1, HGD, HNF1B, HOMER2, HOOK1, HOXA10, HOXA11, HOXA5, HOXA9, HOXB3, HOXB4, HOXB5, HOXB6, HOXB7, HOXB8, HOXB9, HOXC4, HOXC8, HPN, HPSE2, HS3ST2, HS6ST2, HSD17B2, HSD3B2, IDO2, IHH, IL1RAPL1, IL20RA, ILDR1, INHA, INHBA, INMT, INSL3, IRF6, IRX3, ITGA11, ITIH2, ITIH3, ITLN1, JPH2, KCNA5, KCNC3, KCNK13, KCNMB1, KCTD14, KDF1, KLF2, KLHDC8A, KLK4, KMO, KRTAP10-1, LAD1, LAG3, LHX9, LIMS3, LPAR3, LRRC1, LRRC31, LRRC8E, LTBP2, LTF, MAL2, MAP2K6, MARVELD2, MCHR1, MCOLN3, MET, MFAP3L, MFSD2A, MGARP, MKX, MME, MMP1, MMP23B, MMP26, MOXD1, MPPED2, MPZL2, MREG, MS4A8, MSC, MSX1, MSX2, MT1G, MUC13, MUC15, MYB, MYH11, MYOZ3, NALF2, NFASC, NGF, NMNAT3, NPAS3, NR1H4, NR4A3, NR5A1, NRK, NRP2, NRXN3, NTRK2, OLFM4, OLIG3, OPRK1, ORM1, ORM2, OVOL2, PAEP, PAX2, PCK1, PCSK2, PDE1B, PDE2A, PDLIM3, PDZRN4, PERP, PGBD5, PGCKA1, PGM5, PGR, PHACTR3, PHYHIPL, PKD1L2, PKHD1L1, PKNOX2, PLA2G1B, PLA2G2A, PLA2G5, PLCB1, PLCH1, PLLP, PLP1, PLPP2, PLS1, PNOC, PODN, PON3, PPP2R2C, PRELP, PROK1, PRR15L, PRRG4, PRSS35, PRSS8, PTGIS, PTGS1, PTPN3, PTPN5, RAB11FIP4, RAB25, RASEF, RBM24, RCAN2, RCAN3, RGS9, RHBG, RHEX, RHPN2, RIPK4, RNF183, ROPN1L, RORC, RSPH1, RTL9, RXFP1, RYR2, SACK1H, SALL1, SCARB1, SCG2, SCGB1D2, SCGB1D4, SCGB2A1, SCN4B, SCN7A, SCNN1A, SCNN1G, SELP, SERINC2, SERPINA4, SERPINA6, SERPINE2, SFN, SFRP2, SHANK2, SIGLEC11, SLC15A1, SLC15A2, SLC16A6, SLC18A2, SLC23A1, SLC28A2, SLC30A2, SLC34A2, SLC3A1, SLC46A2, SLC4A3, SLC5A9, SLC7A1, SLCO4A1, SLITRK6, SMPDL3B, SMPX, SNCG, SORCS2, SOX17, SPAG6, SPDEF, SPMIP6, SPRR2A, SPRR2B, SPRR2E, SPRR2F, SRARP, SST, ST14, ST6GALNAC1, STAB2, STAR, STXBP2, STXBP6, TCEAL2, TCERG1L, TCF21, TCN1, TDRD10, TEKT1, TENM4, TESMIN, THBS4, TLCD1, TMC4, TMED6, TMEM101, TMEM130, TMEM132B, TMEM252, TMEM255A, TMPRSS2, TMPRSS4, TNNI3, TNNT2, TPD52L1, TRH, TRMT9B, TRPM6, TRPV6, TTC39A, TXLNB, UBXN10, UGT2B7, UGT8, UPK1B, VCAM1, VIT, VSIR, VTCN1, WFDC2, WFIKKN2, WNT2B, WWC1, XDH
